Paper: PMC6336405
Gene lists read by software from the paper's tables and supplementary files (Rummagene). Names were converted to human gene symbols, whatever the organism studied; row order is not kept.

Column: elife-41913-supp2.xlsx-8-Supplementary_file_2_The_basal_and_luminal_gene_signatures_used_for_GSEA
Caption: from the Broad Institute (http://www.broadinstitute.org/gsea/index.jsp). The basal and luminal gene signatures used for GSEA (**Supplementary file 2**)  The basal and luminal gene signatures used for GSEA
Genes (1324): ABAT, ABCA1, ABCA4, ABCC4, ABCC6, ABHD1, ABHD17C, ABHD2, ABHD3, ACAD8, ACADL, ACADSB, ACBD5, ACKR2, ACOXL, ACP3, ACSBG2, ACSL1, ACSL6, ACSM1, ACSM3, ACTBL2, ADAM10, ADAM9, ADCY2, ADGRG2, ADGRV1, ADRB1, AFF3, AFMID, AFTPH, AGA, AGR2, AGT, AGTRAP, AGXT, AK4, ALB, ALCAM, ALDH1A3, ALDH1L2, ALDH6A1, ALPK2, AMD1, AMELX, AMER2, AMOT, ANG, ANGPTL4, ANK1, ANKRA2, ANKRD10, ANKRD12, ANKRD13A, ANKRD24, ANKRD36, ANKRD36B, ANKRD42, ANO7, ANXA1, APBA2, APH1B, APOB, APOL6, APOO, APPL2, AR, ARFGAP3, ARFGEF3, ARG1, ARHGAP26, ARHGAP36, ARHGAP44, ARHGAP6, ARHGEF26, ARHGEF3, ARHGEF37, ARHGEF38, ARL6IP1, ARPIN-AP3S2, ARRDC3, ARRDC4, ARSD, ASAH1, ASAP3, ASB5, ASPHD1, ASTN2, ATAD2, ATL1, ATP10A, ATP1A1, ATP2C2, ATP6V1G1, ATP8A1, ATP8B1, AUH, AXIN2, AZGP1, AZI2, B2M, B3GAT1, B3GNT7, BAALC, BACE2, BACH1, BAGE4, BAGE5, BAIAP2L1, BANK1, BBOF1, BBS12, BCAP29, BCAS1, BCL2L10, BCL6, BEAN1, BEND4, BEST1, BET1, BHLHA15, BICC1, BICDL2, BID, BIK, BIRC3, BKGD, BLOC1S5, BMF, BMPR1B, BNIP3, BNIP3L, BNIP5, BPGM, BPIFB2, BRINP3, BRSK2, BSPRY, BTBD8, C11orf52, C17orf58, C17orf78, C19orf18, C19orf81, C1QTNF9B, C1RL, C1orf167, C1orf198, C1orf226, C2, C22orf39, C22orf42, C2CD4C, C2orf72, C4BPA, C5orf46, C8orf34, C8orf44-SGK3, CA5B, CAB39L, CABCOCO1, CACFD1, CACNA1H, CACNA2D1, CACNG4, CALCOCO1, CALN1, CAMK2D, CAPN5, CARHSP1, CASP10, CASP4, CASP5, CASTOR1, CATSPERB, CBS, CCDC110, CCDC125, CCDC136, CCDC149, CCDC152, CCDC159, CCDC183, CCDC28A, CCIN, CCK, CCL8, CCNG1, CCNG2, CCPG1, CD164, CD177, CD24, CD274, CD36, CD38, CD4, CD46, CD47, CD99, CDC37L1, CDC42EP5, CDC50B, CDK19, CDKN1C, CDKN3, CDS1, CDYL2, CECR2, CELF4, CEP15, CEP70, CERS4, CFAP65, CFAP92, CFB, CFDP1, CFTR, CGN, CGNL1, CHAC1, CHD2, CHI3L2, CHL1, CHRM1, CHRM4, CHRNA7, CHST8, CIAO2A, CIB1, CILK1, CITED1, CITED2, CKB, CLDN12, CLDN2, CLDN3, CLDN4, CLDN7, CLGN, CLPX, CLUL1, CMPK1, CMTM4, CMTM8, CNNM2, CNTN3, CNTNAP2, COBL, COCH, COL22A1, COL26A1, COL9A1, COL9A2, COLEC12, COMMD10, COQ8A, CP, CPB1, CPD, CPE, CPEB3, CPEB4, CPLX3, CPM, CPNE4, CPQ, CRADD, CRAT, CREB3L1, CREB3L3, CREBL2, CREBRF, CRLS1, CRP, CRPPA, CRYAB, CRYBA2, CRYL1, CST1, CST3, CTBS, CTH, CTNND2, CTSF, CTSO, CTXN1, CWH43, CXADR, CYB561D2, CYP27A1, CYP2A6, CYP2B6, CYP39A1, CYP51A1, CYP8B1, DAB1, DBNDD1, DCAF12L2, DCDC2, DCDC2C, DDIT4L, DDX60L, DEFB1, DEPTOR, DEUP1, DHCR24, DHDH, DHRS13, DHRS7, DHRSX, DHTKD1, DICER1, DIO1, DIPK1A, DIRAS1, DIRAS2, DLG3, DLGAP1, DMGDH, DMRTC1, DMRTC1B, DMXL1, DNAH5, DNAH9, DNAJC1, DNAJC12, DNAJC25, DNAJC25-GNG10, DNALI1, DNTTIP1, DOP1B, DPP4, DRAM2, DRAXIN, DRC10, DSC2, DTNA, DUOX2, DUOXA2, DUSP16, DYNLRB2, EAF2, EBF2, ECHDC2, EEF1A2, EEF1AKMT3, EEPD1, EFCAB6, EFNA1, EGF, EHHADH, ELAPOR1, ELFN2, ELL2, ELOVL2, ELOVL4, ELOVL7, EMB, ENHO, ENOX1, ENPP1, ENPP4, ENPP5, ENTPD3, ENTPD5, EPB41L4B, EPB41L5, EPDR1, EPHA10, EPHA5, EPHX2, ERBB3, ERFE, ERGIC1, ERLEC1, ERO1A, ERO1B, ESRRG, EXPH5, F13A1, F2RL1, FAAH2, FADS1, FADS2, FAM107B, FAM124A, FAM135A, FAM151B, FAM161B, FAM174B, FAM177B, FAM20C, FAM222A, FAM3B, FAM3D, FAM47E, FAM47E-STBD1, FAXC, FBP1, FBXL16, FBXL20, FBXO25, FBXO36, FBXO42, FBXW11, FCAR, FEV, FFAR2, FFAR4, FGD4, FGF13, FGL1, FHDC1, FMC1-LUC7L2, FMN1, FMO5, FNBP1, FNBP1L, FNDC4, FNIP2, FOLH1, FOXA3, FOXI3, FOXN3, FOXO3, FOXP2, FRAT2, FRK, FRMD4B, FRMPD3, FSIP1, FSTL1, FYB2, FZD5, GABARAPL1, GABRG3, GADD45B, GALC, GALK1, GALNT15, GALNT17, GALNT18, GALNT4, GALNT7, GAN, GCC2, GCKR, GCNT1, GCNT3, GDE1, GDF15, GDPGP1, GFPT1, GFPT2, GHRHR, GJB1, GJC3, GK, GK3, GKAP1, GLB1L2, GLB1L3, GLIPR2, GLIS3, GLMP, GLOD5, GLRX, GLYATL1, GMDS, GMNC, GMNN, GMPR, GNG10, GNMT, GOLM1, GOLM2, GOLPH3, GOLPH3L, GP2, GPCPD1, GPD1L, GPM6B, GPR137B, GPR137C, GPR143, GPR158, GPR160, GPR37, GPR37L1, GPRC5A, GPT2, GREB1, GREB1L, GREM1, GREM2, GRID1, GRIN1, GRM8, GRPR, GSKIP, GTF3C6, GUCD1, GUCY1A1, GUCY1B1, GUSB, H1-2, H1-4, H1-5, H1-6, H2AC13, H2AC18, H2AC19, H2AC6, H2AC7, H2AC8, H2BC12, H2BC15, H2BC21, H2BC5, H3C10, H3C6, H4C14, H4C15, H4C5, H6PD, HBP1, HCN2, HCN4, HEATR5A, HELB, HERC3, HERC5, HERPUD1, HES4, HEXB, HGD, HID1, HIF1A, HIGD1A, HINT3, HIVEP3, HK2, HLA-E, HMGB2, HMGCL, HMGCS1, HMGCS2, HNF4G, HOMER2, HOOK1, HP, HPN, HPR, HPS3, HPX, HS6ST3, HSBP1L1, HSD17B11, HSD17B4, HSD17B6, ICA1, IDH2, IER5L, IFNGR2, IFT57, IFT70A, IGSF21, IHH, IL13RA1, IL17C, IL17RC, IL1R1, IL38, IL6ST, ILDR1, IMPA2, INHBB, INSIG1, IQGAP2, ISG20, ITPR1, JAKMIP1, JMY, JUND, KAT6B, KAZALD1, KCNB1, KCND2, KCNH2, KCNH6, KCNJ11, KCNK13, KCNK3, KCNN2, KCNQ2, KCNS3, KDM3A, KIAA0319, KIAA1958, KIF12, KIF13B, KIF1A, KIF5C, KLF15, KLF17, KLHL23, KLHL24, KLHL30, KLHL41, KLK1, KLK11, KLK12, KLK2, KLK3, KLK4, KLRC1, KPNA7, KRT20, KRT37, KRT81, KRTAP4-4, LAMP2, LBH, LCOR, LCORL, LCP1, LDLRAD1, LGALS3, LGMN, LIFR, LIMCH1, LIMD1, LINGO4, LIPH, LMAN1L, LMO7, LMX1B, LONRF2, LPCAT1, LPO, LPP, LRATD1, LRG1, LRIG1, LRP11, LRRC10B, LRRC26, LRRC31, LRRC4, LRRC8E, LRRFIP2, LRRN4, LSAMP, LURAP1L, LUZP2, LYN, MAF, MAL2, MALL, MAP1LC3A, MAP2K1, MAP3K13, MAP6D1, MARCKS, MB, MBP, MC5R, MCCC1, MED12L, MEGF10, MEIS3, MESP1, MESP2, METTL24, METTL27, METTL9, MFSD6L, MGST1, MICAL1, MID2, MINDY2, MIPOL1, MKRN1, MKX, MLPH, MMD, MME, MMP24OS, MMP7, MOAP1, MOGAT2, MPZL3, MROH5, MSMB, MSMO1, MT1F, MT1G, MT1M, MT1X, MT2A, MT3, MTHFR, MUC12, MUC13, MUC3A, MXI1, MYB, MYBPC1, MYCL, MYEF2, MYLIP, MYO16, MYO5B, MYO6, MZB1, NAAA, NAALADL2, NALF2, NAMPT, NANS, NAT1, NATD1, NBEA, NBPF10, NBR1, NCAM2, NCAPH, NCMAP, NCOA2, NCOA4, NCOA7, NDP, NDUFV2, NEBL, NECAB3, NECTIN4, NEK11, NEK6, NELL1, NEO1, NEU1, NEXMIF, NFIL3, NIM1K, NIPAL2, NIPAL3, NKX3-1, NMUR1, NNMT, NOS1AP, NOTCH2, NPAS2, NPNT, NPTX2, NPY, NRL, NSF, NSUN7, NTM, NTNG2, NUDT11, NUDT9, NUPR1, NWD1, NXPE1, NXPE2, NXPH4, OAZ3, OCLN, ODR4, OLFML2B, OPHN1, OR3A2, OR7D2, ORM1, ORM2, OTULINL, P2RX4, P4HA1, PABPC1L2A, PABPC1L2B, PACRG, PACSIN2, PAH, PAIP2B, PARD3B, PARM1, PARP11, PARP8, PBLD, PBOV1, PCCA, PCDHA10, PCDHA11, PCDHA12, PCDHA13, PCDHA4, PCDHA6, PCDHGA5, PCMTD1, PCSK1N, PDCD4, PDE10A, PDE11A, PDE3B, PDE4B, PDE8B, PDIA5, PDXDC1, PDZD8, PDZK1IP1, PEBP4, PELI1, PEX11A, PEX7, PFKFB2, PFKFB4, PGBD5, PGC, PGM2, PGM3, PHF12, PHKG2, PIK3CB, PIK3IP1, PIPOX, PKDCC, PKHD1, PKIB, PKNOX2, PLA2G2A, PLA2G2F, PLA2G4D, PLA2G7, PLD5, PLEKHA6, PLEKHB1, PLEKHM3, PLEKHS1, PLG, PLGRKT, PLOD2, PLPP1, PLPP5, PLPP6, PLS1, PLSCR1, PLSCR2, PLSCR4, PLXNA4, PMEPA1, PNKD, PNRC1, POLR2M, POPDC3, POTEF, POTEG, POTEI, POTEJ, POTEM, PPFIA4, PPM1A, PPM1B, PPM1E, PPM1H, PPM1K, PPP1CB, PPP1R1A, PPP1R3B, PPP1R9A, PPP2R2C, PPP3CA, PRKAA1, PRKAA2, PRKN, PRLR, PROM1, PROX1, PRR15, PRR15L, PRSS22, PRSS3, PRSS8, PSAT1, PSORS1C1, PTGES3L, PTGES3L-AARSD1, PTGR1, PTN, PTP4A3, PTPA, PTPRD, PTPRJ, PTPRN2, PYDC1, RAB11FIP1, RAB11FIP4, RAB17, RAB27A, RAB27B, RAB3B, RAB3IP, RAB43, RAB6C, RAB6D, RAB8B, RALGAPA2, RAMP1, RAP1GAP, RAP1GAP2, RASD1, RASD2, RASEF, RASGEF1A, RASGEF1B, RASGRP1, RASL11A, RASSF3, RASSF9, RAX, RB1CC1, RBM47, RBP4, RBPMS2, RCAN3, RDH10, RDH11, REEP6, RFLNA, RFX3, RGS10, RGS11, RGS17, RGS18, RHOBTB3, RHOQ, RHOU, RHOV, RHOXF1, RHPN2, RIMKLA, RIMS1, RIMS2, RIPPLY3, RMND5A, RNASE4, RND1, RNF103, RNF103-CHMP3, RNF144B, RNF145, RNF183, RNF213, RNF24, RNF5, ROR2, RORA, RORC, RPEL1, RPRD1B, RPS27L, RPS4Y2, RPS6KA2, RPS6KA6, RRAGD, RSPH1, RSPH3, RTN1, RTN4RL1, RTP4, RUFY3, RUNDC3A, RWDD2A, S100P, SAA1, SAA2, SAA4, SAMD11, SAP30, SARAF, SAT1, SAT2, SAV1, SBSN, SC5D, SCARB2, SCD, SCGB2A1, SCIN, SCUBE3, SDHAF4, SDSL, SEC11C, SEC14L5, SECISBP2L, SECTM1, SEL1L3, SELENOP, SEMA3E, SEPHS2, SERHL2, SERINC1, SERINC5, SERPINA1, SERPINA3, SERPINA4, SERPINB11, SERPINB3, SERPINB4, SERPINB6, SERPINB7, SETD7, SEZ6L2, SFMBT2, SFTPA2, SFTPD, SGCD, SGMS1, SH3BGRL2, SH3BP4, SH3GL2, SH3RF1, SHC2, SHISA3, SHISA6, SHISA8, SHISA9, SHROOM1, SHROOM3, SI, SIAE, SIDT1, SIPA1L2, SLC11A2, SLC12A1, SLC13A3, SLC15A1, SLC15A2, SLC18A2, SLC1A2, SLC22A4, SLC23A1, SLC25A16, SLC25A18, SLC25A45, SLC26A4, SLC26A5, SLC27A2, SLC28A3, SLC29A4, SLC2A10, SLC2A12, SLC2A5, SLC30A4, SLC31A1, SLC34A2, SLC35A3, SLC35E1, SLC35F1, SLC35F3, SLC37A1, SLC38A11, SLC39A6, SLC3A1, SLC43A1, SLC43A2, SLC44A4, SLC45A3, SLC4A4, SLC50A1, SLC51A, SLC52A3, SLC5A1, SLC5A5, SLC5A8, SLC6A14, SLC9A7, SLC9A9, SLFN5, SLIT1, SLITRK4, SMAD9, SMCO4, SMIM14, SMIM24, SMIM31, SMPDL3A, SMPDL3B, SMS, SNAP91, SNRPN, SNTB1, SNURF, SNX25, SOAT1, SOCS2, SOD2, SOD3, SORBS2, SORD, SOWAHA, SOX4, SOX9, SPAG6, SPATA13, SPDEF, SPECC1, SPG11, SPINK1, SPINT1, SPOCK1, SPOCK3, SPTSSA, SQOR, SRD5A3, ST6GAL1, ST8SIA1, ST8SIA6, STBD1, STC2, STEAP2, STEAP4, STIL, STIM1, STOML3, STRADB, STS, STX18, STX3, STXBP5, STYK1, SYBU, SYCE3, SYT13, SYT14, SYT16, SYT7, SYT9, SYTL2, SYTL4, SYTL5, TAC1, TAFA4, TAFA5, TBC1D1, TBC1D16, TBC1D3B, TBC1D8, TBC1D8B, TBXAS1, TC2N, TCERG1L, TCIM, TCP11L2, TDRKH, TENM1, TENM4, TESK2, TEX15, TFDP2, TFF1, TFF3, TGFB3, TGM2, THBS4, THRSP, TIGD6, TIMP1, TLCD1, TLCD4, TLCD4-RWDD3, TLCD5, TLE1, TM2D2, TM9SF2, TMBIM4, TMC4, TMC5, TMED5, TMEM106B, TMEM121B, TMEM125, TMEM132B, TMEM135, TMEM140, TMEM165, TMEM178B, TMEM192, TMEM220, TMEM254, TMEM268, TMEM38B, TMEM41B, TMEM51, TMEM59, TMOD1, TMPRSS2, TMSB15A, TNFRSF11A, TNFRSF19, TNFSF10, TOM1L1, TOX3, TP53INP1, TPD52, TRAFD1, TRAPPC6A, TRIM36, TRIQK, TRPC5OS, TRPM8, TRPV6, TSC22D1, TSC22D3, TSHZ2, TSPAN1, TSPAN15, TSPAN3, TSPAN8, TSTD1, TTC17, TTC39A, TTC39B, TTC9, TTLL1, TTLL2, TTLL7, TTYH1, TUBD1, TUT7, TWSG1, TXNDC16, TXNIP, TYRP1, UAP1, UBE2E2, UBN2, UGP2, UMAD1, UNC13B, UNC5D, UNC80, UPK1A, UPK3A, UPP2, UTS2, VGLL3, VIPR1, VLDLR, VN1R1, VNN1, VSIG2, VSTM2L, VWA1, WASL, WBP1, WBP1L, WBP2, WDR45B, WDR93, WFDC10B, WFDC12, WFDC3, WIPI1, WNK4, WNT5A, WTAP, WWC1, XBP1, XRN1, YIPF1, YPEL1, YPEL2, YPEL5, ZBP1, ZBTB10, ZBTB20, ZBTB38, ZCCHC24, ZDHHC14, ZDHHC9, ZFAND2A, ZFHX3, ZFP42, ZFYVE1, ZG16B, ZHX2, ZIC1, ZIC2, ZMAT3, ZMAT4, ZMYND15, ZNF107, ZNF217, ZNF227, ZNF229, ZNF233, ZNF254, ZNF285, ZNF350, ZNF396, ZNF404, ZNF419, ZNF420, ZNF432, ZNF528, ZNF532, ZNF606, ZNF610, ZNF614, ZNF615, ZNF626, ZNF630, ZNF704, ZNF710, ZNF737, ZNF761, ZNF772, ZNF827, ZNF844, ZNF875, ZSCAN2, ZYG11A

Column: elife-41913-supp2.xlsx-8-Unnamed_1
Genes (1101): AAAS, AARS2, ABCA12, ABCC10, ABCC5, ABLIM1, ACER3, ACOT11, ACOT7, ACSL4, ACTA2, ACTL10, ACTMAP, ACTRT3, ACY1, ADAD2, ADAM22, ADAM8, ADAP1, ADAT2, ADCY3, ADCY9, ADGRA3, ADGRG1, ADGRG6, ADISSP, ADM5, ADORA2B, AEBP1, AGAP3, AGAP6, AGER, AGPAT1, AGPAT4, AHNAK2, AK1, AKAP19, AKR1B1, AKR7L, ALDH16A1, ALDH1B1, ALKBH2, AMER1, AMIGO2, AMPD2, AMZ2, ANKK1, ANKLE1, ANKRD13B, ANKRD16, ANKRD29, ANKRD61, ANKS3, ANO1, ANO9, ANTKMT, ANTXR1, ANXA8, ANXA8L1, AOPEP, AREG, ARHGAP1, ARHGAP11A, ARHGAP23, ARHGDIB, ARHGEF1, ARHGEF2, ARHGEF28, ARHGEF39, ARHGEF40, ARL10, ARL2, ARL4D, ARMCX2, ARPC2, ARRB2, ARTN, ASAP2, ASB1, ATAD5, ATP2A2, ATP2B1, ATP5F1B, ATP5F1D, ATP5MF-PTCD1, ATRIP, ATXN7L2, B3GALNT1, BAK1, BARX2, BCAT2, BCL11B, BCL7C, BCR, BCS1L, BDNF, BEST4, BICD2, BLCAP, BLMH, BMAL2, BMP1, BMP7, BMPER, BOLA3, BRAT1, BRD9, BRI3BP, BRME1, BZW2, C11orf24, C16orf95, C17orf67, C1QBP, C1orf174, C1orf74, C22orf23, C8orf58, CACNB1, CACNB3, CAD, CALM3, CALML3, CAMKK1, CAMTA2, CAP2, CAPN1, CAPN14, CAPN3, CARD10, CARD19, CARS2, CAV2, CBX6, CC2D2A, CCDC102A, CCDC120, CCDC138, CCDC14, CCDC28B, CCDC51, CCDC78, CCDC8, CCDC85B, CCER2, CCM2, CCNB3, CCNJL, CD101, CD1D, CDC37, CDCA4, CDCA5, CDCA7, CDH13, CDH22, CDHR3, CDIN1, CELF5, CELSR2, CENATAC, CENPK, CENPO, CENPT, CEP126, CEP164, CEP72, CEP78, CEP85, CETN3, CFAP20DC, CFAP251, CFAP300, CHCHD10, CHCHD6, CHEK1, CHRNA5, CHRNB1, CHST4, CHTF18, CIBAR1, CITED4, CKMT1A, CKMT1B, CLCN1, CLCN2, CLIP2, CLMB, CLSTN2, CLYBL, CMTM7, CNIH2, CNKSR2, CNN2, CNOT9, CNTF, CNTNAP3, COL27A1, COL4A5, COL4A6, COL5A1, COL7A1, COMT, COPS6, COPZ2, COQ3, CORO1A, CORO6, CPS1, CRMP1, CRYZL1, CSE1L, CSTF2, CTSC, CYP27C1, CYP2C8, CYP4B1, CYSRT1, DAZAP1, DBN1, DBNL, DCAF15, DCPS, DEF6, DENND4B, DFFB, DGAT1, DGKA, DGKG, DGKZ, DGLUCY, DKK3, DLK2, DLL1, DLL3, DMKN, DNAAF5, DNAH2, DNAH3, DNAJC18, DNM1, DNMT1, DOK4, DOK7, DOP1A, DPP9, DQX1, DRD1, DSC3, DSCAML1, DSCC1, DSE, DTL, DUOX1, DUS2, DUS3L, DUSP4, DUSP7, DUSP9, EDARADD, EEF1B2, EEFSEC, EFEMP1, EFEMP2, EFNA5, EFNB1, EFNB3, EHBP1L1, EHD2, EHMT2, EIPR1, EME2, ENTR1, ENTREP3, EPB41L2, EPHA2, EPHB4, EPPK1, ERCC1, EREG, ERF, ERLN, ESM1, ESRRA, ETS1, ETS2, ETV4, ETV5, EVA1A, EVPL, EWSR1, EXT1, EXTL2, F12, F3, FAABTP, FAAP20, FABP5, FAH, FAM120C, FAM156A, FAM161A, FAM169A, FAM216A, FAM228A, FAM43B, FAM53A, FAM53B, FANCA, FARS2, FASTKD1, FBF1, FBL, FBXL19, FCHSD1, FCHSD2, FDXR, FERMT1, FEZ1, FGD1, FGF17, FGFR2, FGFR3, FHL1, FIBP, FKBP10, FLNA, FLT3LG, FLYWCH1, FNDC10, FOLR1, FOXE1, FOXI2, FOXQ1, FOXRED1, FOXRED2, FRS3, FTCDNL1, FUT8, GABRE, GAL3ST4, GALE, GALNT14, GALNT5, GANC, GAPDH, GAPDHS, GAS6, GATB, GCK, GDF11, GDPD3, GEMIN6, GGH, GIGYF1, GINS1, GINS3, GJB3, GJB4, GJB5, GJB6, GJC2, GLI1, GLI3, GLI4, GLIS2, GLS2, GNB1L, GNPTAB, GOLGA8A, GOLGA8B, GPBAR1, GPC1, GPD1, GPR137, GPR15LG, GPR173, GPR27, GPR75-ASB3, GPR87, GPRC5B, GPRIN2, GPSM2, GPSM3, GRIP1, GRK4, GSDME, GSTM4, GSTP1, GTF2H4, GTPBP3, HAGHL, HARS1, HAS2, HASPIN, HAUS5, HBEGF, HCFC1R1, HELLS, HIC2, HIKESHI, HIRIP3, HLF, HMBS, HMCES, HMGN4, HNRNPA1, HNRNPA1L2, HNRNPA2B1, HNRNPA3, HNRNPDL, HNRNPM, HOMER3, HOXA7, HPCAL1, HR, HRAS, HS6ST2, HSF2BP, HSPA4L, HSPBP1, IFI27L2, IFNE, IFT172, IFT80, IGFBP4, IGSF9, IGSF9B, IL16, IL18, IL1A, IL22RA1, ILF3, IMMT, IMPDH2, INHA, INKA1, INPP1, INPP5D, INPP5F, INSYN1, INTS6L, IQANK1, IQCJ-SCHIP1, ISM1, ITGA3, ITGA6, ITGB4, ITGB6, ITGB7, ITPRIPL1, IVL, JAG2, JPH2, KAT2A, KAZN, KBTBD6, KCNAB2, KCNC4, KCNE2, KCNH3, KCNIP2, KCNJ15, KCNK7, KCNQ4, KCTD1, KCTD17, KDM2B, KIF11, KIFC3, KIRREL1, KLC2, KLF16, KLF8, KLHL10, KLHL13, KLHL17, KLHL29, KLHL31, KLLN, KNTC1, KREMEN2, KRI1, KRT13, LAD1, LAGE3, LANCL3, LAPTM4B, LASP1NB, LAYN, LCAT, LDHB, LDLRAD2, LETM2, LFNG, LGALS7B, LGR4, LHFPL6, LIAS, LIG1, LIME1, LLGL1, LMNA, LMNB2, LNP1, LOXL1, LOXL3, LPAR5, LPCAT2, LPIN3, LPXN, LRFN3, LRFN4, LRIG3, LRP4, LRP8, LRRC39, LSM2, LTB4R, LTB4R2, LTBP2, LY6G6C, LYLDT1, LYNX1, LYPD3, LYPD6, LYPD6B, LYRM7, MAD1L1, MAGEF1, MAMDC2, MAMDC4, MAMSTR, MANBA, MAP3K6, MAP7D3, MAPKBP1, MARVELD1, MAT2A, MATCAP1, MBNL3, MCC, MCIDAS, MCM2, MCM5, MCM6, MDH1B, MEAK7, MEIS1, MEIS2, MELK, MEST, METAP1D, METTL17, METTL8, MEX3A, MFGE8, MICALL1, MICOS13, MID1, MKNK1, MLKL, MMACHC, MMP13, MMP21, MOB3C, MPHOSPH6, MPIG6B, MPRIP, MPZL2, MRPL11, MRPL12, MRPL28, MRPL4, MRPL52, MRPS25, MRPS27, MRPS28, MRRF, MSH5, MST1R, MSTN, MTA1, MTAP, MTBP, MTHFD1L, MTMR11, MTMR4, MX1, MXRA8, MYADM, MYH3, MYL6B, MYL9, MYLK4, MYO18A, MYO19, MYO1B, MYOM2, MYORG, NAA10, NABP2, NACAD, NAP1L1, NAT14, NAV3, NBEAL2, NCAPH2, NCKAP5L, NCS1, NDE1, NDN, NDRG4, NDUFAF8, NDUFV1, NECTIN1, NEDD1, NEK1, NEURL1, NEURL4, NFE2L3, NFRKB, NFS1, NHS, NIPAL4, NLGN4X, NLGN4Y, NME2, NME7, NOTCH4, NPHP1, NPM1, NPM3, NPW, NRIP3, NRM, NT5C, NT5DC2, NT5M, NTF4, NTN3, NUDT1, NUDT3, NUDT6, NXN, NYAP1, NYNRIN, OAF, ORAI1, OSGEPL1, P2RY11, P2RY2, P3H4, PA2G4, PABPN1, PACS2, PADI1, PAFAH1B3, PAGR1, PAK6, PANK1, PANO1, PAQR7, PARD6G, PARPBP, PAX8, PAXX, PBK, PCBP4, PCDH7, PCNA, PCNT, PCOLCE2, PDCD1LG2, PDCD2L, PDE1C, PDE5A, PDE6B, PDGFA, PDLIM7, PDZD2, PEMT, PFAS, PFKM, PGAP4, PHB2, PHC1, PHF6, PHLDA1, PHLDB1, PHTF2, PHYHD1, PIANP, PIAS3, PIF1, PIK3R2, PIMREG, PINLYP, PIP4K2B, PITPNM3, PITX1, PJA1, PJVK, PKIA, PKM, PKMYT1, PKP2, PLA2G4E, PLCB3, PLCD3, PLCE1, PLCG1, PLCH2, PLCL2, PLEK2, PLEKHG4, PLEKHG4B, PLEKHG5, PLEKHH3, PLP2, PLSCR3, PLXNA1, PLXNB1, PMVK, PODNL1, POLD1, POLR3D, POLR3G, POMGNT1, POP5, PORCN, POU2AF2, PPARGC1B, PPEF1, PPFIBP1, PPIAL4D, PPIAL4E, PPIAL4F, PPIH, PPP1R14B, PPP1R14C, PPP1R1C, PPP2R2B, PPP2R3B, PPP4R1, PPT2, PRAF2, PRDM5, PRELID2, PRICKLE1, PRICKLE3, PRIM1, PRKX, PRMT1, PRMT7, PROCR, PRODH, PROSER3, PRR12, PRR22, PRR3, PRR5, PRSS27, PRTFDC1, PSMC3IP, PSRC1, PTAFR, PTCD2, PTPN14, PTPRU, PTPRZ1, PTTG1, PXN, QPRT, QTGAL, R3HDM1, RAB34, RAB38, RABEPK, RABGGTA, RACGAP1, RAD51D, RAD52, RAD54L, RADX, RAET1E, RANBP1, RAPGEFL1, RARG, RASSF10, RBBP8, RBL1, RBM38, RCN2, REC8, REEP4, RELL2, RELT, RERG, RFC4, RFX2, RGS12, RGS9, RHBDF2, RHOD, RHOT2, RILPL1, RIN1, RINL, RIPOR3, RNASE7, RNASEH2A, RNF207, ROBO1, ROBO3, ROGDI, RPGRIP1L, RPL22L1, RPS6KA4, RSKR, RTEL1, RTTN, RUSC1, RUVBL1, RUVBL2, S100A16, SAC3D1, SACK1B, SACK1H, SAMD1, SAMD10, SAMD5, SARS2, SCAP, SCLT1, SCN2B, SCN4B, SCNN1D, SDC1, SDR16C5, SEMA3C, SEMA3F, SEMA4A, SEPTIN4, SERP2, SERPINB5, SERPINH1, SFR1, SGK1, SH3RF2, SH3TC1, SHMT1, SIK1, SIRPA, SIRT5, SKA2, SKP2, SLC10A3, SLC12A4, SLC1A3, SLC22A13, SLC23A3, SLC25A10, SLC25A12, SLC25A15, SLC25A30, SLC26A1, SLC27A5, SLC29A1, SLC29A2, SLC2A4RG, SLC2A9, SLC35G1, SLC37A2, SLC38A5, SLC39A13, SLC39A4, SLC41A3, SLC44A2, SLC4A11, SLC4A9, SLC52A1, SLC5A6, SLC9A1, SLC9A4, SLCO3A1, SLITRK6, SMIM30, SMKR1, SMYD2, SNAI2, SNRPA, SNRPF, SOSTDC1, SOWAHC, SOX15, SPATA25, SPATA33, SPATS2, SPDYE8, SPG7, SPMIP8, SPOCD1, SPRED3, SRF, SRSF2, SRSF3, SSH1, SSTR5, SSX2IP, ST6GALNAC4, ST6GALNAC6, STAC, STAMBPL1, STARD5, STEAP3, STIMATE, STING1, STK17A, STK25, STK33, STMN3, STOM, STON2, STX10, SUGCT, SULT1A1, SULT1A3, SULT1A4, SUPT3H, SUSD4, SV2A, SYK, SYNC, SYNDIG1, SYNGAP1, SYNPO, TAF15, TAF1A, TAFA3, TAMM41, TANGO6, TARBP1, TARBP2, TBC1D2, TBC1D3F, TBCB, TBL3, TBX6, TCOF1, TCP10L, TCP11L1, TEDC2, TEKT3, TELO2, TFAP2A, TGFB1, TGFB1I1, THBS3, THNSL1, THOP1, TIAM1, TIMP3, TIMP4, TJAP1, TKT, TLR6, TM7SF3, TMEM201, TMEM216, TMEM221, TMEM237, TMEM238L, TMEM25, TMEM253, TMEM255A, TMEM45A, TMEM74, TMIE, TMLHE, TMPRSS4, TMPRSS6, TNC, TNFRSF21, TNK2, TNNT1, TNPO2, TNS3, TNS4, TONSL, TOP1MT, TP53I13, TP63, TPCN2, TPM2, TPST2, TPX2, TRABD, TRAF2, TRAP1, TRAPPC1, TREX2, TRIM29, TRIM32, TRIM41, TRIM59, TRIM65, TRIP13, TRIP6, TRMT1, TRO, TROAP, TRPC1, TSEN54, TSHZ3, TSKU, TSNAXIP1, TSPAN4, TSPYL4, TTBK1, TTC23, TUBA4A, TUBA8, TUBB, TUBB4B, TUBG1, TULP1, TWIST2, TYMS, TYSND1, TYW3, UBAC1, UBASH3B, UBE2T, UBE3D, UCKL1, UGT1A1, UGT1A6, UGT8, UHRF1, UNC93B1, UPK3B, UPP1, UQCRHL, USP18, UVSSA, VARS1, VARS2, VASP, VDR, VHLL, VPS16, VSNL1, VWA2, VWA7, WDHD1, WDR12, WDR35, WDR62, WDR75, WDR76, WIF1, WNK3, WNT10A, WNT16, WTIP, XRCC3, XTBD1, XYLB, YBX1, YIF1B, ZBTB12, ZBTB7C, ZC3H12B, ZC3H4, ZDHHC8, ZHX1, ZMYM3, ZNF205, ZNF219, ZNF251, ZNF276, ZNF337, ZNF34, ZNF488, ZNF492, ZNF512B, ZNF514, ZNF580, ZNF692, ZNF747, ZNF771, ZNF793, ZNF839, ZNRD2, ZNRF1, ZNRF3, ZRANB2, ZSWIM9, ZWINT, ZYX

Column: elife-41913-fig2-data1.xlsx-2-Figure2-source_data_1_Differentially_expressed_genes_between_ARsig-lo_vs_ARsig-hi_Fold_change_1_5_p_0_05
Caption: in ARsig-lo cells and 191 genes upregulated in ARsig-hi cells (fold change ≥1.5, p<0.05, **Figure 2—source data 1**)  Differentially expressed genes between ARsig-lo vs. ARsig-hi
Genes (201): ACOX2, ACP3, ACSL3, ACTA2, ADGRG6, ADRA2A, AFF3, AGR2, AKR1D1, ALDH1L1, AMDHD1, ANGPT2, ANGPTL2, ANTXR1, AOX1, AQP3, ARMC12, ARRDC4, ASRGL1, ASTN1, AXDND1, AZGP1, B3GALT4, BPIFB1, CADM2, CAMK1G, CASP4, CCDC13, CCDC141, CCR10, CD163L1, CD33, CD37, CD68, CDHR3, CLEC18C, COL12A1, COL28A1, CRISPLD1, CRYAB, CXCL11, DEFB132, DIO3, DLG2, DOCK3, DOK6, DPP4, DRD4, EDAR, ELL2, ELOVL7, EPDR1, EPS8L1, EYS, FAM181B, FOXB1, FOXQ1, FXYD1, GALNTL6, GBP1, GBP2, GGT1, GGT6, GHRHR, GHRL, GIMAP4, GNAQ, GP6, GRB10, GREB1, H2AC13, H2BC13, HECW1, HEPH, HLA-DPA1, HPGD, HRH2, HSD17B13, HSD17B2, ID4, IFIT2, IFITM2, IGF1R, IL27, INPP4B, IYD, KCNT2, KCNU1, KLF8, KLHL41, KLK3, KNG1, KRT19, KRT75, LAMP3, LDLRAD4, LHX9, LILRA3, LIPH, LRP4, LTB, LYPD6, MAB21L4, MAGEA1, MBNL2, MEF2B, MGAT5B, MICAL1, MMP13, MPPED2, MUCL1, MYBPC1, MYO7B, NAA11, NELL2, NOX1, NR2F1, NRG4, NRXN1, NT5E, OAS2, OASL, OR6B3, OSBPL10, OTULINL, PARVA, PAX2, PDE11A, PDE3A, PGC, PGM5, PHKG1, PKD2L2, PLCB2, PLCXD3, PLP1, PLPP1, PLPPR1, PNLIP, POF1B, POU6F1, PPP1R3G, PRDM9, PROCA1, PROX2, PRR35, PRTN3, PSORS1C2, RBM43, RBP4, RSAD2, RYR3, SAMD9L, SASH3, SCN3A, SDK1, SELL, SH3BGRL, SLC16A4, SLC44A5, SLC6A17, SLC9A9, SOX6, SP100, SP9, SPARC, SPDYE8, SPIB, SPINK1, SRSF12, ST6GALNAC1, ST7, STEAP4, STMN4, STS, TAFA2, TARP, TGM5, THY1, TIAM2, TMEM150C, TMEM45B, TPTEP2-CSNK1E, TRIM17, TRIM22, TRIM34, TRIM43, TRIM49D1, TSPY1, TSPY2, TXNIP, UBE2QL1, UNC13C, VCAM1, VCX, VCX2, VCX3B, VSIG8, VWDE, ZFPM2, ZNF486

Column: elife-41913-fig2-data2.xlsx-3-Unnamed_1; elife-41913-fig2-data2.xlsx-3-Unnamed_7
Caption: upregulated in ARsig-hi cells and identified 33 genes annotated as co-activators or luminal genes (**Figure 2—source data 2**)  Summary of Median eGFP Intensity of small-scale shRNA screen
Genes (33): ACP3, AFF3, AGR2, AR, ARRDC4, AZGP1, CASP4, CRYAB, DPP4, ELL2, EPDR1, GHRHR, GREB1, H2AC13, ID4, KLF8, LHX9, LIPH, MICAL1, MYBPC1, OTULINL, PDE11A, PGC, PLPP1, RBP4, SLC9A9, SOX6, SP100, SP9, STEAP4, STS, TXNIP, ZFPM2

Column: elife-41913-fig4-data2.xlsx-5-Figure4-source_data_2_Upregulated_genes_in_ARsig-hi_shGREB1_DHT_vs_veh_log2Fold_change_0_6_p_0_05
Caption: down-regulated gene sets in GREB1-depleted cells (Figure 4D) as well as downregulation of the **2**  Upregulated genes in ARsig-hi shGREB1 DHT vs. veh
Genes (135): ABCC4, ACADL, ACSL3, ACSM1, ADAM28, ADAM7, ADH1C, ADRA2A, AFF3, AKAP12, AKR1D1, ANGPT2, ARHGAP28, ARMC12, ASRGL1, AZGP1, BCAS1, BMPR1B, CADM2, CCDC141, CENPN, CFAP221, CHRNA2, CNGB3, CSGALNACT1, CSRP2, CTNNA2, CUX2, CXCL13, DBI, DHRS2, DLG2, DNAH5, DOCK11, DOCK8, DSC1, DUSP4, EID3, ELL2, ELOVL5, ELOVL7, ENTREP1, F5, FEV, FGFR3, FKBP5, FXYD3, GHRHR, GJC3, GLUD2, GNMT, GPR20, H1-4, HERC3, HGD, HHIPL2, HPGD, INPP4B, IPCEF1, IRGM, JAG1, KCNH6, KCNN2, KL, KREMEN2, KRT14, KRT19, LAMA1, LAT2, LCP1, LOX, MBOAT2, MCCC2, MOGAT2, MPC2, MYBPC1, NKX3-1, NNMT, NNT, NPPC, NRP1, OR5B12, OR5B2, ORM1, ORM2, OTULINL, PCDH20, PDE3A, PGAM2, PGC, PKP1, PLA2G4E, PLA2G5, PMEPA1, PRR16, PTN, PTPN21, RELN, RHOU, RLN1, S100P, SAT1, SDR9C7, SLC15A2, SLC26A3, SLC2A10, SLC2A3, SLC38A4, SLC45A3, SOCS2, SPARC, SPOCK1, SPRY4, ST6GALNAC1, STEAP4, TACSTD2, TBX15, TENM1, TGM2, TMEM100, TMEM79, TMPRSS2, TMTC1, TNS4, TRPM8, TTN, TUBA3D, TUBA3E, TUBB1, UGT2B28, UNC5A, UNC93A, VSIG10L, VSTM2L, WWTR1

Column: elife-41913-fig4-data1.xlsx-4-Figure4-source_data_1_Upregulated_genes_in_ARsig-hi_shRenilla_DHT_vs_veh_log2Fold_change_0_6_p_0_05
Caption: (i) GREB1 knockdown impaired the induction of >70% of all DHT-induced genes (Figure 4E, **Figure 4—source datas 1**)  Upregulated genes in ARsig-hi shRenilla DHT vs. veh
Genes (340): ABAT, ABCC1, ABCC4, ABHD2, ACADL, ACP3, ACSL3, ACSM1, ADAM28, ADAM7, ADAMTS1, ADORA2A, ADRA2A, AFF3, AGR2, AIFM2, AKAP12, AKR1D1, ALDH1A3, ALOX15B, AMACR, AMOTL1, ANGPT2, ANKH, ANKRD37, APOF, APP, ARHGAP28, ARHGAP4, ARMC12, ARSG, ASRGL1, ATP1A2, ATP8B3, AZGP1, B2M, BAIAP2, BCAS1, BEND4, BHLHA15, BMPR1B, BPIFB1, C19orf38, C1QTNF3, C1orf21, C9orf152, CA4, CABP4, CACNG4, CADM2, CADPS2, CAMKK2, CAP2, CAPS, CAPZB, CARMIL2, CATIP, CCDC141, CDYL2, CENPN, CFAP221, CFHR5, CHN2, CHRNA2, CIMIP2B, CNTNAP2, COL9A2, CORO1B, CRACR2A, CREB3L1, CREB3L4, CRIP2, CRISPLD2, CSGALNACT1, CSRP2, CTNNA2, CTSO, CUX2, CXCL13, CYP2U1, CYP46A1, DBI, DHCR24, DHRS2, DNAH5, DOCK8, DRC7, DUSP4, DYNLRB2, EAF2, ELK4, ELL2, ELOVL2, ELOVL5, ELOVL7, EMP1, ENTREP1, EPS8L1, ERN1, ERRFI1, F5, FAM151A, FASN, FAXDC2, FBXO38, FEV, FGFR3, FKBP1B, FKBP5, FOXD4, FURIN, FXYD3, FYRD1, GADD45G, GCNT2, GFM1, GGT1, GHRHR, GLMP, GLUD1, GLUD2, GMNC, GNMT, GREB1, GRIK2, GUCY1A1, H1-4, H4C5, H4C8, HERC3, HES2, HGD, HHIPL2, HLA-DMA, HMGCS2, HOMER2, HPGD, HSD17B2, IGF1R, IGFBP5, INPP4B, IRGM, JAG1, JAK3, JPH4, KCNH6, KCNMA1, KCNMB4, KCNN2, KLK3, KLK4, KREMEN2, KRT14, KRT18, KRT19, KRT8, LAMA1, LAT2, LCP1, LDB3, LGALS1, LIFR, LOX, LOXL2, LPAR3, LRIG1, LRRC63, MAF, MAFF, MAK, MAPK11, MBOAT2, MCCC2, MICAL1, MLPH, MME, MMEL1, MOGAT2, MORC1, MPC2, MTMR9, MTOR, MUC5B, MYBPC1, MYBPC2, MYOF, NBL1, NDRG1, NEDD4L, NEK5, NIPAL3, NKAIN1, NKX3-1, NNMT, NPPC, NPR2, NRP1, NTNG1, OLAH, OPRL1, OR5B2, ORM1, ORM2, OTULINL, PACS1, PAK1IP1, PCDH20, PCTP, PDE11A, PDE3A, PDE9A, PEX10, PGC, PGLYRP2, PLA2G4E, PLCH2, PLP1, PLPP1, PMEPA1, PNLIP, POLD4, PPM1A, PPM1J, PRDM1, PRKCA, PRKCD, PRPH, PTCH1, PTGER4, PTN, PTPN21, PTPRCAP, PTPRM, RAB3B, RAB4A, RABEP2, RAP1GAP, RASD1, RASSF3, RDH11, RFPL2, RFX6, RHBDF1, RHOU, RIMS1, RLN1, RLN2, RPGRIP1, RTBDN, RUNX1, S100P, SAT1, SDR9C7, SELENOP, SERINC5, SGK1, SH3BGRL, SHC2, SLC15A2, SLC16A3, SLC26A3, SLC2A10, SLC2A12, SLC2A14, SLC2A3, SLC2A5, SLC30A4, SLC35F2, SLC38A4, SLC41A1, SLC45A2, SLC45A3, SLC6A3, SMIM1, SMIM14, SMPD1, SMS, SNAI2, SNCA, SNCG, SOCS2, SORD, SOX9, SP9, SPARC, SPDEF, SPOCK1, SPRY4, ST6GALNAC1, ST8SIA6, STEAP4, STK39, STON1, STX19, SWT1, SYT5, TACSTD2, TBC1D4, TBX15, TCEA3, TECPR1, TG, TGFB1, TGM2, TMC1, TMC4, TMCC3, TMEM100, TMEM121B, TMEM79, TMEM92, TMPRSS2, TNS4, TRIM3, TRIP6, TSC22D3, TTN, TUBA3D, TUBA3E, TUT7, TWIST1, TYMP, UGT2B11, UGT2B28, UGT2B4, UNC5A, VMAC, VPS26B, VSIG10L, VSTM2L, WIPI1, WWTR1, XKR5, YIPF1, ZFP2, ZG16, ZG16B, ZNF22, ZNF350, ZNG1A

Column: elife-41913-supp1.xlsx-7-Supplementary_file_1_Primer_list
Caption: See **Supplementary file 1**  Primer list
Genes (11): ACP3, AR, EP300, FKBP5, GAPDH, GHRHR, GREB1, KLF8, TFF1, TRPM8, XBP1
